Paper: PMC7870822 (part 9 of 12)
Source: Rummagene, which extracts columns of genes from supplementary tables. Genes are given as human symbols even where the study used another organism, and not in the table's order.

Column: 41467_2021_21146_MOESM12_ESM.xlsx-Supplemental_Data_File_10-Unnamed_559
Caption: according to analyses using the hypergeometric test (Supplementary Fig. 4a and Supplementary Data Files 8–**10**)  Supplementary Data 10
Genes (12): C7, CACNA1A, CACNA1S, CMA1, FCAR, FPGS, HLA-DMB, KITLG, LRP6, POMC, RGS2, SLC5A6

Column: 41467_2021_21146_MOESM12_ESM.xlsx-Supplemental_Data_File_10-Unnamed_560
Caption: according to analyses using the hypergeometric test (Supplementary Fig. 4a and Supplementary Data Files 8–**10**)  Supplementary Data 10
Genes (13): ADORA2A, ALOX5AP, APLN, DDAH1, FABP2, IFRD1, IL3, LRP8, LTB, POU2F1, RNASE3, SIPA1, SLCO4A1

Column: 41467_2021_21146_MOESM12_ESM.xlsx-Supplemental_Data_File_10-Unnamed_561
Caption: according to analyses using the hypergeometric test (Supplementary Fig. 4a and Supplementary Data Files 8–**10**)  Supplementary Data 10
Genes (13): AMACR, APP, CDA, ERBB3, GZMA, ICA1, IL7, JMJD1C, RNF5, SLC25A38, SNAPC5, TNFRSF25, TSHR

Column: 41467_2021_21146_MOESM12_ESM.xlsx-Supplemental_Data_File_10-Unnamed_562
Caption: according to analyses using the hypergeometric test (Supplementary Fig. 4a and Supplementary Data Files 8–**10**)  Supplementary Data 10
Genes (13): ANXA2, ANXA5, APC, BCL2L11, CAPN5, CYBB, DROSHA, IL5, LDOC1, PPARD, ROCK1, SNRPA1, TNFSF11

Column: 41467_2021_21146_MOESM12_ESM.xlsx-Supplemental_Data_File_10-Unnamed_563
Caption: according to analyses using the hypergeometric test (Supplementary Fig. 4a and Supplementary Data Files 8–**10**)  Supplementary Data 10
Genes (13): ADRA2A, BMAL1, C5, CADM1, CASP8AP2, HDC, HIF1A, IL12RB1, ITGA1, KRT18, SNRPD1, SRC, TGFB2

Column: 41467_2021_21146_MOESM12_ESM.xlsx-Supplemental_Data_File_10-Unnamed_564
Caption: according to analyses using the hypergeometric test (Supplementary Fig. 4a and Supplementary Data Files 8–**10**)  Supplementary Data 10
Genes (13): CD79A, CLIC1, CYP24A1, IRF6, MMRN1, PKLR, SCNN1B, SERPINB3, SNRPD3, SRD5A1, TICAM2, TRPM2, XRCC2

Column: 41467_2021_21146_MOESM12_ESM.xlsx-Supplemental_Data_File_10-Unnamed_565
Caption: according to analyses using the hypergeometric test (Supplementary Fig. 4a and Supplementary Data Files 8–**10**)  Supplementary Data 10
Genes (13): CASP5, CD55, CD59, CSMD1, FGFR4, ITGB3, LIG3, PHF6, PSEN2, RPE65, SRM, TRPC1, ZPBP2

Column: 41467_2021_21146_MOESM12_ESM.xlsx-Supplemental_Data_File_10-Unnamed_566
Caption: according to analyses using the hypergeometric test (Supplementary Fig. 4a and Supplementary Data Files 8–**10**)  Supplementary Data 10
Genes (13): ASTN2, CCR2, CD38, DBH, DDAH2, EDNRA, GDAP1, GHRL, ITPR3, SLC26A6, SORCS1, TFAM, VEGFC

Column: 41467_2021_21146_MOESM12_ESM.xlsx-Supplemental_Data_File_10-Unnamed_567
Caption: according to analyses using the hypergeometric test (Supplementary Fig. 4a and Supplementary Data Files 8–**10**)  Supplementary Data 10
Genes (13): BMPR2, CALCR, CCL8, CD44, DMXL2, FCAR, FGA, GLIS3, KDR, PRLR, RASGRP3, TNFRSF4, TOE1

Column: 41467_2021_21146_MOESM12_ESM.xlsx-Supplemental_Data_File_10-Unnamed_568
Caption: according to analyses using the hypergeometric test (Supplementary Fig. 4a and Supplementary Data Files 8–**10**)  Supplementary Data 10
Genes (13): ACADS, BMX, CYP7B1, DDAH1, DDB2, FCN1, NPSR1, SIRT3, TOP3A, TP53I3, TREX1, TXNRD1, VCL

Column: 41467_2021_21146_MOESM12_ESM.xlsx-Supplemental_Data_File_10-Unnamed_569
Caption: according to analyses using the hypergeometric test (Supplementary Fig. 4a and Supplementary Data Files 8–**10**)  Supplementary Data 10
Genes (13): ADRB3, ALDOB, CD86, GSTP1, HLA-DPA1, HMGA2, HSPA1B, LCP2, PTCRA, RNASET2, SMN1, TOR3A, VEGFC

Column: 41467_2021_21146_MOESM12_ESM.xlsx-Supplemental_Data_File_10-Unnamed_570
Caption: according to analyses using the hypergeometric test (Supplementary Fig. 4a and Supplementary Data Files 8–**10**)  Supplementary Data 10
Genes (13): CCL11, CD19, DHCR7, GSTT1, HAP1, ICOS, KLRD1, KLRK1, POLI, SMPD1, TMED2, TPX2, USF1

Column: 41467_2021_21146_MOESM12_ESM.xlsx-Supplemental_Data_File_10-Unnamed_571
Caption: according to analyses using the hypergeometric test (Supplementary Fig. 4a and Supplementary Data Files 8–**10**)  Supplementary Data 10
Genes (13): BCL7C, CCL13, EDNRB, FOXO3, IKBKB, IL2RG, NFATC2, NME7, PICALM, S100A8, TCF7, TIMP1, TRIP13

Column: 41467_2021_21146_MOESM12_ESM.xlsx-Supplemental_Data_File_10-Unnamed_572
Caption: according to analyses using the hypergeometric test (Supplementary Fig. 4a and Supplementary Data Files 8–**10**)  Supplementary Data 10
Genes (13): ADRB3, ALOX12, CCL23, CD27, CFB, CYP2B6, GIMAP5, GYPB, IRS1, NEFL, NOS1, THBS4, TSFM

Column: 41467_2021_21146_MOESM12_ESM.xlsx-Supplemental_Data_File_10-Unnamed_573
Caption: according to analyses using the hypergeometric test (Supplementary Fig. 4a and Supplementary Data Files 8–**10**)  Supplementary Data 10
Genes (13): CCL24, CX3CR1, CXCL16, FANCA, GAS6, IL19, IRF3, KIT, KL, MTNR1B, SNAPC4, TPH1, TUBG1

Column: 41467_2021_21146_MOESM12_ESM.xlsx-Supplemental_Data_File_10-Unnamed_574
Caption: according to analyses using the hypergeometric test (Supplementary Fig. 4a and Supplementary Data Files 8–**10**)  Supplementary Data 10
Genes (13): C3, CASP14, CEBPE, CXCL6, MAF, MSRA, NGF, PPT2, SH2D1A, SLC40A1, TRAF1, TXNDC5, XDH

Column: 41467_2021_21146_MOESM12_ESM.xlsx-Supplemental_Data_File_10-Unnamed_575
Caption: according to analyses using the hypergeometric test (Supplementary Fig. 4a and Supplementary Data Files 8–**10**)  Supplementary Data 10
Genes (13): C4A, CCL11, CXCL5, H1-5, IL22, IL5, MPO, MUC4, RAD51D, RIGI, TIMD4, UBE2S, XRCC2

Column: 41467_2021_21146_MOESM12_ESM.xlsx-Supplemental_Data_File_10-Unnamed_576
Caption: according to analyses using the hypergeometric test (Supplementary Fig. 4a and Supplementary Data Files 8–**10**)  Supplementary Data 10
Genes (13): CBY1, CD1A, CD48, CXCL9, GRK5, IL12RB1, NUDT1, POLG, SELE, SERPINA1, TNFAIP3, UCHL5, UNG

Column: 41467_2021_21146_MOESM12_ESM.xlsx-Supplemental_Data_File_10-Unnamed_577
Caption: according to analyses using the hypergeometric test (Supplementary Fig. 4a and Supplementary Data Files 8–**10**)  Supplementary Data 10
Genes (13): ABCC8, CD1E, CDH23, GAD2, GP1BB, MAP3K1, POMT2, PRKAB2, SRSF2, TNFRSF18, TYK2, UMPS, WNT1

Column: 41467_2021_21146_MOESM12_ESM.xlsx-Supplemental_Data_File_10-Unnamed_578
Caption: according to analyses using the hypergeometric test (Supplementary Fig. 4a and Supplementary Data Files 8–**10**)  Supplementary Data 10
Genes (13): APPL1, ATG5, CD46, ERCC3, FTO, GP9, MMP25, SQSTM1, TAP1, TFRC, TNXB, TRADD, USP1

Column: 41467_2021_21146_MOESM12_ESM.xlsx-Supplemental_Data_File_10-Unnamed_579
Caption: according to analyses using the hypergeometric test (Supplementary Fig. 4a and Supplementary Data Files 8–**10**)  Supplementary Data 10
Genes (13): ARHGEF11, BLM, C5, CDK7, CFHR1, CXCL2, EDNRA, IDE, MDM2, NBN, SREBF1, TGFA, USP39

Column: 41467_2021_21146_MOESM12_ESM.xlsx-Supplemental_Data_File_10-Unnamed_580
Caption: according to analyses using the hypergeometric test (Supplementary Fig. 4a and Supplementary Data Files 8–**10**)  Supplementary Data 10
Genes (13): ACTC1, BAZ1B, CARD9, CCHCR1, GALK1, GSK3B, HSPA1B, IL38, MAL, NRG1, TGFB3, TYR, VARS2

Column: 41467_2021_21146_MOESM12_ESM.xlsx-Supplemental_Data_File_10-Unnamed_581
Caption: according to analyses using the hypergeometric test (Supplementary Fig. 4a and Supplementary Data Files 8–**10**)  Supplementary Data 10
Genes (13): C4A, CASP7, CTAG2, GPX1, GSTA1, H3-3A, LDLR, LRP1, NCOR2, NR1H2, SFRP1, TYMS, VRK1

Column: 41467_2021_21146_MOESM12_ESM.xlsx-Supplemental_Data_File_10-Unnamed_582
Caption: according to analyses using the hypergeometric test (Supplementary Fig. 4a and Supplementary Data Files 8–**10**)  Supplementary Data 10
Genes (13): CARTPT, GRIN2A, HABP2, HHEX, ICAM3, ICOS, ISG15, LEP, SCGB1A1, SFRP2, TGFBR2, TIMP1, WDR12

Column: 41467_2021_21146_MOESM12_ESM.xlsx-Supplemental_Data_File_10-Unnamed_583
Caption: according to analyses using the hypergeometric test (Supplementary Fig. 4a and Supplementary Data Files 8–**10**)  Supplementary Data 10
Genes (13): ANKRD55, HBA1, HIF1A, IL3, KCNE3, LGALS2, MAFB, MERTK, RAPGEF5, TGFBR2, WDR4, XPO4, XRCC3

Column: 41467_2021_21146_MOESM12_ESM.xlsx-Supplemental_Data_File_10-Unnamed_584
Caption: according to analyses using the hypergeometric test (Supplementary Fig. 4a and Supplementary Data Files 8–**10**)  Supplementary Data 10
Genes (13): ACYP2, AGTR2, CDH1, FUT2, HIVEP1, ICAM5, IRF8, NOX4, NR1H3, RELA, TFRC, USH1C, ZNF500

Column: 41467_2021_21146_MOESM12_ESM.xlsx-Supplemental_Data_File_10-Unnamed_585
Caption: according to analyses using the hypergeometric test (Supplementary Fig. 4a and Supplementary Data Files 8–**10**)  Supplementary Data 10
Genes (13): ABCC4, CD24, CFI, DEFA6, FOXO3, FUT2, GRB14, RELB, REV3L, TFAM, TLR3, XYLB, ZWINT

Column: 41467_2021_21146_MOESM12_ESM.xlsx-Supplemental_Data_File_10-Unnamed_586
Caption: according to analyses using the hypergeometric test (Supplementary Fig. 4a and Supplementary Data Files 8–**10**)  Supplementary Data 10
Genes (13): CCN4, CDKN1A, GDF15, GHSR, HRH4, HTR3A, JAZF1, KDM5A, NR3C1, SREBF1, TARDBP, TEP1, TNFAIP3

Column: 41467_2021_21146_MOESM12_ESM.xlsx-Supplemental_Data_File_10-Unnamed_587
Caption: according to analyses using the hypergeometric test (Supplementary Fig. 4a and Supplementary Data Files 8–**10**)  Supplementary Data 10
Genes (13): APOA2, BRCA2, CD40, FANCC, GAB1, HK2, MYLIP, NOD1, NOTCH2, PAX8, SIGIRR, TBKBP1, TLR5

Column: 41467_2021_21146_MOESM12_ESM.xlsx-Supplemental_Data_File_10-Unnamed_588
Caption: according to analyses using the hypergeometric test (Supplementary Fig. 4a and Supplementary Data Files 8–**10**)  Supplementary Data 10
Genes (13): ABCF1, CD34, CLN5, DDR2, HADHA, HRH4, HSPA6, PLAU, PTPN11, SLC17A5, STAT2, SULT1A1, ZNF395

Column: 41467_2021_21146_MOESM12_ESM.xlsx-Supplemental_Data_File_10-Unnamed_589
Caption: according to analyses using the hypergeometric test (Supplementary Fig. 4a and Supplementary Data Files 8–**10**)  Supplementary Data 10
Genes (13): ANTXR2, CABIN1, CCND1, CYP2E1, ELOVL2, F3, FUT3, ITGA2B, NAT1, NPPA, NRXN3, PER1, STAT3

Column: 41467_2021_21146_MOESM12_ESM.xlsx-Supplemental_Data_File_10-Unnamed_590
Caption: according to analyses using the hypergeometric test (Supplementary Fig. 4a and Supplementary Data Files 8–**10**)  Supplementary Data 10
Genes (13): ACTA2, ATG7, BCL10, EPHX2, FPR1, G6PD, HPSE, INSR, KALRN, NF2, NTRK1, SLC43A2, TCN2

Column: 41467_2021_21146_MOESM12_ESM.xlsx-Supplemental_Data_File_10-Unnamed_591
Caption: according to analyses using the hypergeometric test (Supplementary Fig. 4a and Supplementary Data Files 8–**10**)  Supplementary Data 10
Genes (13): C6orf47, CRH, HILPDA, IGF2BP2, IRAK4, KIF5A, MAPKAPK2, MBD4, PANX1, SERPINA12, SETBP1, STX1A, TNFRSF13C

Column: 41467_2021_21146_MOESM12_ESM.xlsx-Supplemental_Data_File_10-Unnamed_592
Caption: according to analyses using the hypergeometric test (Supplementary Fig. 4a and Supplementary Data Files 8–**10**)  Supplementary Data 10
Genes (13): ADM, ALOX12B, CACNA1H, CCL27, GGH, KCNJ11, LDLR, MC4R, NAP1L3, RAD51B, TAP1, TINF2, XYLT1

Column: 41467_2021_21146_MOESM12_ESM.xlsx-Supplemental_Data_File_10-Unnamed_593
Caption: according to analyses using the hypergeometric test (Supplementary Fig. 4a and Supplementary Data Files 8–**10**)  Supplementary Data 10
Genes (12): ALOX15, CCL3, CCR1, CSF3R, DDX20, GPM6B, HPS4, KYNU, PLK2, RASGRP1, TAP2, TRIM39

Column: 41467_2021_21146_MOESM12_ESM.xlsx-Supplemental_Data_File_10-Unnamed_594
Caption: according to analyses using the hypergeometric test (Supplementary Fig. 4a and Supplementary Data Files 8–**10**)  Supplementary Data 10
Genes (13): APP, CDKN1C, CHRM2, GSR, MT1G, PARD3, PHGDH, R3HDM2, RETN, SOCS3, STAT5A, TBX3, TNFRSF25

Column: 41467_2021_21146_MOESM12_ESM.xlsx-Supplemental_Data_File_10-Unnamed_595
Caption: according to analyses using the hypergeometric test (Supplementary Fig. 4a and Supplementary Data Files 8–**10**)  Supplementary Data 10
Genes (13): COG6, DHCR7, GATA4, GSTZ1, HEY2, IFRD1, IL11, PDGFD, PGK1, SERPINF1, TIMP4, TSLP, ZAP70

Column: 41467_2021_21146_MOESM12_ESM.xlsx-Supplemental_Data_File_10-Unnamed_596
Caption: according to analyses using the hypergeometric test (Supplementary Fig. 4a and Supplementary Data Files 8–**10**)  Supplementary Data 10
Genes (13): AKR1C3, BCL2L1, CAST, CXCR5, FANCB, FECH, GALNT2, IL7, ITGA2, KCTD16, NKX2-1, NPHS1, PHTF1

Column: 41467_2021_21146_MOESM12_ESM.xlsx-Supplemental_Data_File_10-Unnamed_597
Caption: according to analyses using the hypergeometric test (Supplementary Fig. 4a and Supplementary Data Files 8–**10**)  Supplementary Data 10
Genes (13): ABCA4, BID, BRAP, DNM3, FRMPD4, HBG1, LTF, PTGES2, SFTPB, SLC46A1, SOCS1, TLR1, ZNF350

Column: 41467_2021_21146_MOESM12_ESM.xlsx-Supplemental_Data_File_10-Unnamed_598
Caption: according to analyses using the hypergeometric test (Supplementary Fig. 4a and Supplementary Data Files 8–**10**)  Supplementary Data 10
Genes (13): BDKRB2, C3, CARD14, CBR3, CCDC102B, DIO2, ITGB2, KIR2DS2, KIR2DS5, MYLIP, NAT9, SDHB, SHBG

Column: 41467_2021_21146_MOESM12_ESM.xlsx-Supplemental_Data_File_10-Unnamed_599
Caption: according to analyses using the hypergeometric test (Supplementary Fig. 4a and Supplementary Data Files 8–**10**)  Supplementary Data 10
Genes (13): ANGPTL3, ARG1, ARMC5, CCL26, COL1A1, EIF2AK3, HDAC1, IL17RA, LIPC, NPHS2, RIPK2, SKIC2, TRAF1

Column: 41467_2021_21146_MOESM12_ESM.xlsx-Supplemental_Data_File_10-Unnamed_600
Caption: according to analyses using the hypergeometric test (Supplementary Fig. 4a and Supplementary Data Files 8–**10**)  Supplementary Data 10
Genes (13): ABCC3, ADRB2, ALK, GATA6, HIF1A, ITGB2, KIR2DS3, PRNP, RUNX1, SELP, SLX4, STK39, TRAF2

Column: 41467_2021_21146_MOESM12_ESM.xlsx-Supplemental_Data_File_10-Unnamed_601
Caption: according to analyses using the hypergeometric test (Supplementary Fig. 4a and Supplementary Data Files 8–**10**)  Supplementary Data 10
Genes (13): AFP, CAT, CFLAR, CXCR2, GHSR, GLI2, GPSM3, IRS2, MDM4, MMP14, PFKFB3, RGS2, TRAF3

Column: 41467_2021_21146_MOESM12_ESM.xlsx-Supplemental_Data_File_10-Unnamed_602
Caption: according to analyses using the hypergeometric test (Supplementary Fig. 4a and Supplementary Data Files 8–**10**)  Supplementary Data 10
Genes (13): CCL11, CYP4F2, DGCR8, GMPR, ITPR1, LMF1, MAL, NCR3, NME1, NOTCH3, RAG2, SLC4A4, TRAF5

Column: 41467_2021_21146_MOESM12_ESM.xlsx-Supplemental_Data_File_10-Unnamed_603
Caption: according to analyses using the hypergeometric test (Supplementary Fig. 4a and Supplementary Data Files 8–**10**)  Supplementary Data 10
Genes (13): CASP5, CCL7, CD46, DOK5, DUSP1, GNAS, MIPEP, NGFR, SCNN1B, SLC2A1, TNFRSF8, TRAF6, VAMP8

Column: 41467_2021_21146_MOESM12_ESM.xlsx-Supplemental_Data_File_10-Unnamed_604
Caption: according to analyses using the hypergeometric test (Supplementary Fig. 4a and Supplementary Data Files 8–**10**)  Supplementary Data 10
Genes (13): AVP, CASP6, CCL3, CD5, FGA, GLS2, GYS1, LEPR, MMP10, PLIN1, SERPINB7, TNFRSF11B, TRHR

Column: 41467_2021_21146_MOESM12_ESM.xlsx-Supplemental_Data_File_10-Unnamed_605
Caption: according to analyses using the hypergeometric test (Supplementary Fig. 4a and Supplementary Data Files 8–**10**)  Supplementary Data 10
Genes (13): APLN, C5, CCM2, CENPW, FYN, IL10RB, LMAN1, MC3R, MTCH2, PER2, PGR, RASA1, SCNN1A

Column: 41467_2021_21146_MOESM12_ESM.xlsx-Supplemental_Data_File_10-Unnamed_606
Caption: according to analyses using the hypergeometric test (Supplementary Fig. 4a and Supplementary Data Files 8–**10**)  Supplementary Data 10
Genes (13): ALOX5, BDNF, CASP4, CDC123, CXCL9, HGF, KCNJ5, KRT14, LEP, NPHS1, PLA2G2A, RBPJ, TNFRSF1A

Column: 41467_2021_21146_MOESM12_ESM.xlsx-Supplemental_Data_File_10-Unnamed_607
Caption: according to analyses using the hypergeometric test (Supplementary Fig. 4a and Supplementary Data Files 8–**10**)  Supplementary Data 10
Genes (13): ERG, FLG2, GH1, HLA-DOB, LST1, MICA, MKKS, MMP12, OXTR, PLCB3, RGS1, RTEL1, VIM

Column: 41467_2021_21146_MOESM12_ESM.xlsx-Supplemental_Data_File_10-Unnamed_608
Caption: according to analyses using the hypergeometric test (Supplementary Fig. 4a and Supplementary Data Files 8–**10**)  Supplementary Data 10
Genes (13): CD209, GHR, IL5, KEAP1, MGST1, MUC7, NCOA3, PKP2, RORA, RPS6KA3, TIMP4, WNT5A, ZRSR2

Column: 41467_2021_21146_MOESM12_ESM.xlsx-Supplemental_Data_File_10-Unnamed_609
Caption: according to analyses using the hypergeometric test (Supplementary Fig. 4a and Supplementary Data Files 8–**10**)  Supplementary Data 10
Genes (13): AMPD1, ASCL1, ATG16L1, HMBS, NCOR2, NFKB2, RNASE3, SLC14A2, SMC3, SMIM3, TCN2, XPNPEP1, YEATS4

Column: 41467_2021_21146_MOESM12_ESM.xlsx-Supplemental_Data_File_10-Unnamed_610
Caption: according to analyses using the hypergeometric test (Supplementary Fig. 4a and Supplementary Data Files 8–**10**)  Supplementary Data 10
Genes (13): BCDIN3D, CASP2, DOCK7, GIMAP5, IL13RA2, IL27, LRIG1, MEP1A, NFKB2, SPRED2, TACR3, TNFSF4, TTF2

Column: 41467_2021_21146_MOESM12_ESM.xlsx-Supplemental_Data_File_10-Unnamed_611
Caption: according to analyses using the hypergeometric test (Supplementary Fig. 4a and Supplementary Data Files 8–**10**)  Supplementary Data 10
Genes (12): CCR2, CPT1B, EXO1, FASLG, GIN1, IL36RN, ITGA4, LCN2, NFKBIA, RAC2, TMC7, TNRC6B

Column: 41467_2021_21146_MOESM12_ESM.xlsx-Supplemental_Data_File_10-Unnamed_612
Caption: according to analyses using the hypergeometric test (Supplementary Fig. 4a and Supplementary Data Files 8–**10**)  Supplementary Data 10
Genes (11): APOB, CASP1, CPT2, CSRP2, HADH, ITGB2, LCAT, MAD2L1BP, NFKBIB, RAG1, SFTPA2

Column: 41467_2021_21146_MOESM12_ESM.xlsx-Supplemental_Data_File_10-Unnamed_613
Caption: according to analyses using the hypergeometric test (Supplementary Fig. 4a and Supplementary Data Files 8–**10**)  Supplementary Data 10
Genes (12): ADORA1, FOLH1, IL31, KLRC1, LIPC, LOXL3, LZTR1, MICA, NFKBIE, PRKCH, SCNN1A, TYK2

Column: 41467_2021_21146_MOESM12_ESM.xlsx-Supplemental_Data_File_10-Unnamed_614
Caption: according to analyses using the hypergeometric test (Supplementary Fig. 4a and Supplementary Data Files 8–**10**)  Supplementary Data 10
Genes (12): AMPD1, CDKN2D, CPE, ERBB4, NFKBIL1, PANK2, PKN1, PPBP, RHOA, TET1, USF1, VAV3

Column: 41467_2021_21146_MOESM12_ESM.xlsx-Supplemental_Data_File_10-Unnamed_615
Caption: according to analyses using the hypergeometric test (Supplementary Fig. 4a and Supplementary Data Files 8–**10**)  Supplementary Data 10
Genes (12): ALDH1L1, CASP8, CCR7, CD247, COL3A1, ENTPD4, ERCC4, MAP2K2, NNMT, PDLIM5, SUMO4, UROD

Column: 41467_2021_21146_MOESM12_ESM.xlsx-Supplemental_Data_File_10-Unnamed_616
Caption: according to analyses using the hypergeometric test (Supplementary Fig. 4a and Supplementary Data Files 8–**10**)  Supplementary Data 10
Genes (12): CTNNB1, ERCC2, IL2RA, INSIG2, LRRC32, MAP2K6, MPG, NAF1, NPY, OSR1, RHOC, TRPV1

Column: 41467_2021_21146_MOESM12_ESM.xlsx-Supplemental_Data_File_10-Unnamed_617
Caption: according to analyses using the hypergeometric test (Supplementary Fig. 4a and Supplementary Data Files 8–**10**)  Supplementary Data 10
Genes (12): ABCC2, ADRA1A, ANXA3, BPIFB1, CLOCK, F13A1, FTO, IL21R, LTBP2, NPC1, PECAM1, SAR1A

Column: 41467_2021_21146_MOESM12_ESM.xlsx-Supplemental_Data_File_10-Unnamed_618
Caption: according to analyses using the hypergeometric test (Supplementary Fig. 4a and Supplementary Data Files 8–**10**)  Supplementary Data 10
Genes (12): ALDH2, CD86, CHIT1, CLEC4A, CNR2, LRP2, MYH7, NFKBIB, NR1H2, RPL5, SRD5A1, ZDBF2

Column: 41467_2021_21146_MOESM12_ESM.xlsx-Supplemental_Data_File_10-Unnamed_619
Caption: according to analyses using the hypergeometric test (Supplementary Fig. 4a and Supplementary Data Files 8–**10**)  Supplementary Data 10
Genes (12): ANKRD28, BACH1, CHIA, FADS3, IL27RA, LRP6, LYPLAL1, MYO5B, NADSYN1, PDE2A, SLC22A5, UGT1A10

Column: 41467_2021_21146_MOESM12_ESM.xlsx-Supplemental_Data_File_10-Unnamed_620
Caption: according to analyses using the hypergeometric test (Supplementary Fig. 4a and Supplementary Data Files 8–**10**)  Supplementary Data 10
Genes (12): ADH1C, ATF3, ENPP1, IGF1R, KIR2DL4, LMAN1, PDE3A, PPARA, PTK2, ROCK2, RXRA, SLC38A5

Column: 41467_2021_21146_MOESM12_ESM.xlsx-Supplemental_Data_File_10-Unnamed_621
Caption: according to analyses using the hypergeometric test (Supplementary Fig. 4a and Supplementary Data Files 8–**10**)  Supplementary Data 10
Genes (12): C2, CCL15, CD36, CTF1, HNF1A, IRAK4, KCTD12, LIPE, MST1, NDUFB3, SELPLG, SGCA

Column: 41467_2021_21146_MOESM12_ESM.xlsx-Supplemental_Data_File_10-Unnamed_622
Caption: according to analyses using the hypergeometric test (Supplementary Fig. 4a and Supplementary Data Files 8–**10**)  Supplementary Data 10
Genes (12): ATIC, BAK1, C4B, FAM78B, FPGS, IL20, LIG1, LMCD1, RUNX1, SLC6A8, TAPBP, VLDLR

Column: 41467_2021_21146_MOESM12_ESM.xlsx-Supplemental_Data_File_10-Unnamed_623
Caption: according to analyses using the hypergeometric test (Supplementary Fig. 4a and Supplementary Data Files 8–**10**)  Supplementary Data 10
Genes (12): ABCC8, CASQ1, CYBB, FBXO42, HSD17B6, IL21R, KLF6, LIG3, NEFH, SMARCA4, SYK, XPA

Column: 41467_2021_21146_MOESM12_ESM.xlsx-Supplemental_Data_File_10-Unnamed_624
Caption: according to analyses using the hypergeometric test (Supplementary Fig. 4a and Supplementary Data Files 8–**10**)  Supplementary Data 10
Genes (12): ACE2, CCKAR, CD300LG, CDX2, CEL, FANCM, GAL, IL11, IL22, NTF3, OASL, TIMP1

Column: 41467_2021_21146_MOESM12_ESM.xlsx-Supplemental_Data_File_10-Unnamed_625
Caption: according to analyses using the hypergeometric test (Supplementary Fig. 4a and Supplementary Data Files 8–**10**)  Supplementary Data 10
Genes (12): ADORA2A, AKR1C3, ANGPTL4, AQP4, CD44, DHCR7, IL22RA1, IRF4, NPC2, PAG1, PGR, PRX

Column: 41467_2021_21146_MOESM12_ESM.xlsx-Supplemental_Data_File_10-Unnamed_626
Caption: according to analyses using the hypergeometric test (Supplementary Fig. 4a and Supplementary Data Files 8–**10**)  Supplementary Data 10
Genes (12): ABCC1, AQP2, ATP6AP2, CHN2, DEGS1, ICAM5, IGF2R, IRAK4, PLAT, RIT1, SLC38A4, TRADD

Column: 41467_2021_21146_MOESM12_ESM.xlsx-Supplemental_Data_File_10-Unnamed_627
Caption: according to analyses using the hypergeometric test (Supplementary Fig. 4a and Supplementary Data Files 8–**10**)  Supplementary Data 10
Genes (12): APOH, CALCRL, CLU, INSIG2, LRP5, MSH5, PDK3, PON3, PRNP, RNASE1, SLC4A4, STING1

Column: 41467_2021_21146_MOESM12_ESM.xlsx-Supplemental_Data_File_10-Unnamed_628
Caption: according to analyses using the hypergeometric test (Supplementary Fig. 4a and Supplementary Data Files 8–**10**)  Supplementary Data 10
Genes (12): CARS1, EPHX1, ETS1, LCE3C, LRP5, ORM1, REV1, RPGRIP1L, RPL5, SNAP23, TRIB1, ZFAND6

Column: 41467_2021_21146_MOESM12_ESM.xlsx-Supplemental_Data_File_10-Unnamed_629
Caption: according to analyses using the hypergeometric test (Supplementary Fig. 4a and Supplementary Data Files 8–**10**)  Supplementary Data 10
Genes (12): ADA, CCHCR1, GPRC5A, HADHA, IL18R1, ITIH1, LIG1, MS4A2, NT5E, PSRC1, RAC1, TNFSF15

Column: 41467_2021_21146_MOESM12_ESM.xlsx-Supplemental_Data_File_10-Unnamed_630
Caption: according to analyses using the hypergeometric test (Supplementary Fig. 4a and Supplementary Data Files 8–**10**)  Supplementary Data 10
Genes (12): ALCAM, CNTN5, FBXW7, FGF2, ITGB1, KIR2DS2, LAMA1, LYN, MIMS1, NR1I2, NTS, PPARGC1A

Column: 41467_2021_21146_MOESM12_ESM.xlsx-Supplemental_Data_File_10-Unnamed_631
Caption: according to analyses using the hypergeometric test (Supplementary Fig. 4a and Supplementary Data Files 8–**10**)  Supplementary Data 10
Genes (11): ACTN3, CHI3L1, EDN1, GDNF, GNL1, ITGB2, KIF3A, LDHA, OAZ1, PIK3CB, PLA2G6

Column: 41467_2021_21146_MOESM12_ESM.xlsx-Supplemental_Data_File_10-Unnamed_632
Caption: according to analyses using the hypergeometric test (Supplementary Fig. 4a and Supplementary Data Files 8–**10**)  Supplementary Data 10
Genes (11): AGER, CCND2, CD226, DEFA3, GH1, GZMB, IRAK2, LY96, PAFAH1B1, PPP1R3G, TCF7

Column: 41467_2021_21146_MOESM12_ESM.xlsx-Supplemental_Data_File_10-Unnamed_633
Caption: according to analyses using the hypergeometric test (Supplementary Fig. 4a and Supplementary Data Files 8–**10**)  Supplementary Data 10
Genes (11): ALOX15, BLM, CFHR3, EBI3, GJB3, HPS4, IFNAR1, IL10RB, JAK1, MINK1, TNFRSF21

Column: 41467_2021_21146_MOESM12_ESM.xlsx-Supplemental_Data_File_10-Unnamed_634
Caption: according to analyses using the hypergeometric test (Supplementary Fig. 4a and Supplementary Data Files 8–**10**)  Supplementary Data 10
Genes (11): ALDH1A1, CHIT1, DHFR, DRD3, IL12RB2, IRF6, KLRC1, NAT1, P2RY12, PAFAH1B2, YEATS2

Column: 41467_2021_21146_MOESM12_ESM.xlsx-Supplemental_Data_File_10-Unnamed_635
Caption: according to analyses using the hypergeometric test (Supplementary Fig. 4a and Supplementary Data Files 8–**10**)  Supplementary Data 10
Genes (11): ABCA1, ADCY9, CKM, DIPK1A, HRG, KLRC2, MGAT5, NFKBIA, OSMR, SOCS3, TACC3

Column: 41467_2021_21146_MOESM12_ESM.xlsx-Supplemental_Data_File_10-Unnamed_636
Caption: according to analyses using the hypergeometric test (Supplementary Fig. 4a and Supplementary Data Files 8–**10**)  Supplementary Data 10
Genes (11): APEX1, CCDC97, CFHR3, EDNRA, IRF2, MIF, MXRA7, OPTN, TMC6, TOPBP1, UBE2E2

Column: 41467_2021_21146_MOESM12_ESM.xlsx-Supplemental_Data_File_10-Unnamed_637
Caption: according to analyses using the hypergeometric test (Supplementary Fig. 4a and Supplementary Data Files 8–**10**)  Supplementary Data 10
Genes (11): CCRL2, CROT, GABARAP, HSPD1, ITGA4, MKI67, NOD1, NR1H4, PARD3B, SLC29A1, UBD

Column: 41467_2021_21146_MOESM12_ESM.xlsx-Supplemental_Data_File_10-Unnamed_638
Caption: according to analyses using the hypergeometric test (Supplementary Fig. 4a and Supplementary Data Files 8–**10**)  Supplementary Data 10
Genes (11): CAV1, CHEK2, CLDN2, CSNK2B, CYP17A1, EPO, ITGA1, KCNJ11, KIF5A, MLF1, SLC5A3

Column: 41467_2021_21146_MOESM12_ESM.xlsx-Supplemental_Data_File_10-Unnamed_639
Caption: according to analyses using the hypergeometric test (Supplementary Fig. 4a and Supplementary Data Files 8–**10**)  Supplementary Data 10
Genes (11): AFF1, ALOX15, ASPA, CA9, EGR2, ERBB2, ICAM5, IL33, ITGAM, TIRAP, TNFRSF11A

Column: 41467_2021_21146_MOESM12_ESM.xlsx-Supplemental_Data_File_10-Unnamed_640
Caption: according to analyses using the hypergeometric test (Supplementary Fig. 4a and Supplementary Data Files 8–**10**)  Supplementary Data 10
Genes (11): ALAD, CHUK, DPP9, IL37, ITGAV, LCE2A, MBNL1, MRC1, NRAS, SULT1A1, UNC13D

Column: 41467_2021_21146_MOESM12_ESM.xlsx-Supplemental_Data_File_10-Unnamed_641
Caption: according to analyses using the hypergeometric test (Supplementary Fig. 4a and Supplementary Data Files 8–**10**)  Supplementary Data 10
Genes (11): ADH1A, CCL1, EPO, F11, FABP2, HSPA5, L1CAM, MC4R, PYY, SMAD5, XRCC2

Column: 41467_2021_21146_MOESM12_ESM.xlsx-Supplemental_Data_File_10-Unnamed_642
Caption: according to analyses using the hypergeometric test (Supplementary Fig. 4a and Supplementary Data Files 8–**10**)  Supplementary Data 10
Genes (11): EPCAM, F2R, FCGR1A, GMDS, MUC1, NOX5, NUDT11, PDZD2, RYR3, SURF1, XIAP

Column: 41467_2021_21146_MOESM12_ESM.xlsx-Supplemental_Data_File_10-Unnamed_643
Caption: according to analyses using the hypergeometric test (Supplementary Fig. 4a and Supplementary Data Files 8–**10**)  Supplementary Data 10
Genes (10): CSF1, EPHX1, FMR1, HNRNPM, HRAS, MAP1A, NF1, PLA2G7, TAP2, TDG
